Paper: PMC3527548
Source: Rummagene, which extracts columns of genes from supplementary tables. Genes are given as human symbols even where the study used another organism, and not in the table's order.

Column: pone.0052476.s005.pdf-0-RPS2
Caption: to other RPs it has a high content of basic amino acid residues 23.7% (**Table S1**)  Prediction of nuclear (NLS) and nucleolar localization signals (NoLS) in small subunit ribosomal proteins. An overall NLS score according to PSORT II is given for each protein, as is the number of predicted NLS, percentage of basic amino acid residues, and the number of predicted NoLS. Note that for some ribosomal proteins the repetitive nature of basic amino acid residues results in a high number of NLS in the case of e g RPS6, RPS8, RPS27A and RPS27.(PDF)  Click here for additional data file
Genes (31): RPS21, RPS11, RPS6, RPS15, RPS26, RPS3A, RPS29, RPS12, RPS15A, RPS16, RPS27A, RPS25, RPS14, FAU, RPS17, RPS9, RPS8, RPS10, RPS20, RPS19, RPS4Y1, RPS7, RPS13, RPS28, RPS23, RPS5, RPS24, RPS27, RPS4X, RPS18, RPS3
